Gene lists read by software from the paper's tables and supplementary files (Rummagene). Names were converted to human gene symbols, whatever the organism studied; row order is not kept.

Genes (19): WNT9B, WNT8A, WNT4, WNT2, WNT6, WNT1, WNT3, WNT5A, WNT16, WNT9A, WNT7A, WNT7B, WNT3A, WNT2B, WNT10A, WNT10B, WNT11, WNT5B, WNT8B
Column: fonc-12-911316.nxml--HGNC_ID_gene; fonc-12-911316.nxml--Approved_symbol; fonc-12-911316.nxml--Unnamed_0
Caption: WNTs on tumor purity in LUSC was slightly poorer than that in LUAD, and WNT3/**5**  The Cox proportional hazard model of WNT genes with tumor-infiltrating immune cells in LUSC patientsB_cellCD8_TcellCD4_TcellMacrophageNeutrophilDendriticWNT1WNT2WNT2BWNT3WNT3AWNT4WNT5AWNT5BWNT6WNT7AWNT7BWNT8AWNT8BWNT9AWNT9BWNT10AWNT10BWNT11WNT16

Genes (5): WNT9B, WNT5A, WNT8A, WNT4, WNT2
Column: fonc-12-911316.nxml--Aliases

Genes (8): WNT3, WNT7B, WNT3A, WNT11, WNT2B, WNT5A, WNT2, WNT7A
Column: fonc-12-911316.nxml--Gene

Paper: PMC9359207
